Gene lists read by software from the paper's tables and supplementary files (Rummagene). Names were converted to human gene symbols, whatever the organism studied; row order is not kept.

Genes (5): C2, C3, C4A, C5, C6
Column: v1.xml-Table_1-No_ofclasses

Paper: PMC3473101
